Gene lists read by software from the paper's tables and supplementary files (Rummagene). Names were converted to human gene symbols, whatever the organism studied; row order is not kept.

Genes (10): ALPL, ARSA, CACNB2, EFHC1, HFE, MEFV, MSH6, NEB, PKD1, YY1AP1
Column: fgene-16-1553036.nxml-TABLE_3-Gene

Paper: PMC12634035
